Paper: PMC3950524
Gene lists read by software from the paper's tables and supplementary files (Rummagene). Names were converted to human gene symbols, whatever the organism studied; row order is not kept.

Column: mbo001141721so5.docx-0-Target_genes
Caption: Primers used in this study  Table S2, DOCX file, 0.1 MB
Genes (7): ING5 SUDS3 KDM6A KDM3A TAF3 ING1 SIN3A

Column: mbo001141721so6.xlsx-CHromatin_Library_Oh_et_al-Unnamed_1
Caption: (The RNAi Consortium, Broad Institute) targeting 372 host chromatin-modifying factors for this screen (see **Table S1**)  Lists of genes and shRNAs used in the screen  Table S1, XLSX file, 0.1 MB
Genes (360): HDAC11 NAP1L1 SETD4 KDM4A NASP SMN2 PHF11 CHD3 KDM7A MBD6 HIF1AN PRDM12 NAP1L3 BRD4 HMGN1 PHF7 PRM3 NSD3 SETDB2 CHD6 SMC2 PYGO2 ASXL1 HMGN4 ARID3C KLHDC3 CHD7 SUV39H2 DNMT1 MRGBP BAZ2A ARID5A RCC1 TDRD6 KDM3A CHRAC1 SUZ12 EP300 HMGN2 SETBP1 SETD5 ZMYND8 BRD3 SIRT6 SS18L2 JMJD6 RAI1 CARM1 EHMT1 HMGXB4 NAP1L2 BAZ2B AKAP1 PHF6 SMARCD2 SP140 ING3 RSF1 SUV39H1 STAG2 MBD3 KDM4C SYCP1 DNMT3A KMT2C MECOM MLLT10 NDUFAF5 SETD3 ARID4B ACIN1 CHAF1B PRMT3 PPOX PHRF1 BRPF3 CBX6 CDYL2 HR CHMP4B HMGB2 MBD1 SMARCA2 SLF1 NIPBL MTF2 JARID2 PRMT7 PRMT6 EHMT2 EZH2 PHF14 SMC4 SMARCD3 KAT2A PHF21B SIN3B SS18 PRMT1 PYGO1 SETMAR PHIP ARID4A HDAC8 ASF1B METTL13 BRWD3 PHF13 CBX8 PRDM6 UHRF2 CBX7 SAMD11 HMGN5 HMG20B KDM5C KDM4B PRDM13 CD2BP2 EED PHF12 MLLT6 SMOX PRDM7 DPF3 CHD4 METTL27 KMT5B DIDO1 JMJD8 CHAF1A CHMP4C ING5 HMGB1 FBXO11 SMN1 PBRM1 ERCC8 EIF2D PHF10 SMARCD1 SAP30 SIRT4 SMYD1 TOPBP1 CBX3 SMNDC1 BAZ1B ECE2 TRIM33 SIRT3 SETD1A PHF2 CHD9 KAT7 TRRAP KDM2B MAOB ATAD2 THUMPD2 PHF20L1 TDRD3 PRMT5 BRD8 TYW5 MECP2 TAF1 CHMP6 DMAP1 TNP2 PRDM16 ARID3B FBXL19 HMGN3 SMYD2 PDS5A PDS5B SHPRH SMYD3 SAP30L NSD2 KAT8 HDAC5 KAT2B PRDM10 HIRA MDM2 ARID5B GATAD2A IL4I1 NCAPD3 CHMP4A MBD2 HOXD3 SETDB1 G2E3 PHF1 CXXC1 CHD2 SMARCA5 EPC1 GATAD2B NSD1 TRIM28 SIRT7 KDM6A SIRT5 SMARCC2 STAG3 BAZ1A CDYL UHRF1 CHMP5 KMT2E SETD6 KDM4D KDM5A SSRP1 SETD2 NAP1L4 KAT5 MBD4 KDM8 JMJD4 SUDS3 ASF1A TAF3 RIOX1 LBR KDM5D EPC2 CHMP2A DPF2 MORF4L1 KMT5A TDRD7 ARID1A HDAC6 MSL1 PHF8 PRDM11 MSL3 HDAC4 PRDM5 JADE3 CHD8 HDAC3 KDM1B SP140L SMYD4 KDM3B TMT1A ING1 PRDM14 KDM5B SMC3 SIN3A HDAC7 SET TDRD9 AS3MT RBBP4 SMARCC1 PRDM8 ASH1L CBX2 PRMT8 RIOX2 SAP18 BRD7 HIF3A CBX1 JADE1 SS18L1 HSPBAP1 DNMT3B ARID1B TRDMT1 TMT1B ZMYND11 BRWD1 CBX5 HDAC9 ASH2L TDRKH PAOX PRMT2 BRD1 TRMT9B MPHOSPH8 PRDM9 HDAC10 RNF17 HMG20A TRIM24 SMARCB1 HMGB3 BRD2 SETD7 UBR7 SND1 AIRE PRDM2 SETD1B SMARCA1 BRPF1 PHC1 KMT5C ARID3A JMJD7-PLA2G4B MAOA INTS12 CHD1 STAG1 HMGB4 NAP1L5 HDAC1 BRD9 PRDM1 BRDT JMJD1C CLOCK SMARCE1 KTI12 HDAC2 MORF4L2 CHMP2B KDM2A BUD23 KMT2A DPF1 PHF23 METTL17 COQ3 TDRD1 ING2 SPTY2D1 PRDM4 NCAPD2 MDM4 SMC1A RBBP7 STK31 SMARCA4 KLHDC9 CHMP1B CBX4 CHD5 SMC1B SIRT1 KAT6A PHF20 SIRT2 KDM1A JADE2 EZH1 PHC2 PHC3 PHF19 TCF20

Column: mBio.01086-13.nxml--No_of_shRNAs
Caption: In general, the siRNA knockdowns confirmed the results of the primary shRNA-containing lentivirus-mediated screen (**Table 2**)  Epigenetic factors regulating HSV-1 in different cell typesaHATHIRAATRX-DaxxbAsf1bSMARCA5 (SNF2H)CLOCKSMARCE1ING5ING1b
Genes (9): JMJD8 PDS5B SIN3A ING5 TAF3 ARID1A TAF1 KDM3A BAZ1B

Column: mBio.01086-13.nxml--Chromatin_factor
Genes (6): SMARCE1 CLOCK ING1 HIRA TMPRSS11D ING5
